Paper: PMC11957388
Gene lists read by software from the paper's tables and supplementary files (Rummagene). Names were converted to human gene symbols, whatever the organism studied; row order is not kept.

Column: pntd.0012950.s007.xlsx-Hoja1-parent_Group
Genes (6): BAG6, C6orf47, CLIC1, GPANK1, MSH5, WHR1
